Paper: PMC12305049
Source: Rummagene, which extracts columns of genes from supplementary tables. Genes are given as human symbols even where the study used another organism, and not in the table's order.

Column: pnas.2505074122.sapp.pdf-21-ChrnalE
Genes (6): HPN, SYS1, DRD2, CYP17A1, ZBED1, XK
